Paper: PMC12552214
Gene lists read by software from the paper's tables and supplementary files (Rummagene). Names were converted to human gene symbols, whatever the organism studied; row order is not kept.

Column: 12672_2025_3567_MOESM7_ESM.docx-0-Primers
Genes (7): HNRNPC MMP2 MMP9 PLEKHO2 RARA TMEM51 ZYX
